Source: Rummagene, which extracts columns of genes from supplementary tables. Genes are given as human symbols even where the study used another organism, and not in the table's order.

Genes (5): C5, C2, C3, C4A, C6
Column: v1.xml-TABLE_1a-Unnamed_0; v1.xml-TABLE_1b-Unnamed_0

Paper: PMC3799825
